Source: Rummagene, which extracts columns of genes from supplementary tables. Genes are given as human symbols even where the study used another organism, and not in the table's order.

Genes (339): ACP3, ACTA1, ACVR1B, AICDA, ALDH3B2, ANAPC15, ANAPC4, ANXA5, APOC3, ARHGAP32, ARRB1, ASPM, ATP11C, ATP1B1, ATP6V1B2, ATP7A, B4GALNT1, BAG4, BANP, BAX, BBC3, BCL2L1, BCO1, BHLHE40, BIK, BIN1, BIRC3, BMP3, BMP5, BMPR2, BRCA1, CACNA1C, CAMTA1, CASP3, CASP4, CCL2, CCNT2, CD2AP, CD40LG, CD80, CDK5RAP3, CDKL5, CLASP1, CNNM2, CNTN2, COL25A1, COPG1, COPS7A, CRB2, CSGALNACT1, CTDP1, CUBN, CUL4B, CXCL12, CXCL16, CYP39A1, DDX56, DHX36, DLL1, DNAJC15, DNER, DOK5, DPF3, DTNBP1, EDEM3, EEF2K, EFCAB7, EGFL6, ELOVL4, ENTPD2, EOMES, ERBB4, EVI2B, F8, FASTKD2, FBXL19, FBXL2, FBXL20, FBXO31, FGF1, FGF4, FGF9, FGFRL1, FKBP1A, FOXF1, FOXL2, FRYL, FYN, FZD7, FZD8, FZR1, GABRG2, GADD45B, GATA3, GLRA3, GPR68, GPX1, GTF2H4, H4C3, HCRTR1, HERC5, HEYL, HFE, HIP1, HLA-G, HMGA2, HMGB1, HMOX1, HNMT, HOXA1, HOXA11, HOXB1, HOXB3, HPCA, HPGD, ICAM2, IDH1, IFIT2, IFNG, IGF2, IGFBP1, IGSF22, IHH, IL12B, ILF3, ING1, INHBA, INS, INSIG1, IRAG2, IRF3, ITGA3, ITGAV, ITGB1, ITGB2, ITPKB, ITSN2, JUN, JUNB, KCNE5, KIF1B, KIF5B, KISS1, KLF15, KRTAP3-3, LACRT, LCK, LEF1, LETM1, LHX1, LIF, LIMS1, LMNA, LRP4, LSM2, MAP3K5, MBP, METTL14, MGAT3, MICALL1, MINAR1, MKKS, MLC1, MMD2, MMP9, MOCS3, MRPL1, MSH2, MT3, MUC7, MYO6, NANOS3, NCBP2, NCOA1, NCR3, NCSTN, NDN, NDNF, NDST1, NFATC3, NFKBIB, NLRX1, NME1, NOG, NPNT, NR1H4, NR5A1, NRAP, NRROS, NSD2, NTRK1, NTRK2, NTRK3, NUMA1, NUP62, OC90, OLR1, OR11H7, OR2B8, OR2T6, OR4F21, ORM2, OTUD3, PAK1, PAK3, PAWR, PAX2, PCID2, PDGFB, PEAR1, PFN2, PHPT1, PIGH, PIK3CA, PIK3CG, PINK1, PKP1, PLEKHF1, PLSCR2, PML, POLR2D, POU3F2, PPP4R4, PRKACA, PRKCD, PRKCE, PRKCQ, PRKD1, PRPS1L1, PSCA, PSMA6, PSMB5, PSMB8, PSMC2, PSMD11, PSME2, PSMF1, PTF1A, PTK2, PTK2B, PTPN11, PTPRJ, PURG, QSOX1, RAB11A, RAB21, RALB, RALGDS, RAN, RARA, RARB, RASA3, RCN3, RECQL4, RELN, REST, RFX2, RHEB, RHOA, RNF112, RORA, RPL18, RPP21, RPS17, RPS3, RSAD2, RTN4, RYBP, SBF1, SCN7A, SDC4, SDHD, SEMA4C, SETDB1, SIRT1, SKIC3, SLC12A1, SLC16A1, SLC34A1, SLC44A2, SLC8A3, SLIT2, SMAD7, SMARCC1, SMYD3, SP100, SPART, SPIN2A, SPINT1, SRC, SRPK1, STAT5A, STC2, STIMATE, STK3, STMN3, STRA6, SYN1, SYT17, SYT7, TAB3, TAL1, TBC1D17, TBCCD1, TCEA1, TESPA1, TFF3, TGFB1, THY1, TMCO1, TMEM106B, TNC, TNFRSF12A, TNFRSF4, TP53, TPM3, TPR, TRAM1, TRIM29, TRIM46, TTLL1, UBE2J1, UBE2S, UBR5, UCP2, USP17L1, USP44, VEGFC, VEGFD, VTCN1, WDR77, WLS, WNT5A, YBX1, YWHAH, ZBP1, ZFP36, ZNF423, ZPR1
Column: bt-30-1-98-supple2.xlsx-GO_BP-Unnamed_388

Genes (346): AAK1, ACAP1, ACVR2A, AGPS, AKR1B1, ANK2, ANXA3, ANXA5, AOC1, APEX1, APOC2, AR, ARAF, AREG, ARL3, ASIC2, ATM, ATP1B2, ATP2B4, ATP6V0C, ATP8A2, AVP, AXIN2, AXL, BARD1, BAZ2B, BCL2L2, BDKRB2, BMAL1, BMP4, BMP8A, BRF1, BSG, C3, CACNA1A, CACNA1D, CADM1, CALCB, CALM1, CALY, CAMK2D, CAMK4, CASP3, CASP5, CAV1, CCL3, CD38, CD4, CD44, CD46, CD86, CFI, CIDEB, CNOT3, COLEC12, CTDSPL2, CTSA, CXCL10, CXCL12, DEFB103B, DENND5A, DKC1, DNAAF11, DNAJB2, DNMT3L, DOC2B, DOLPP1, DSTYK, EGLN1, EIF3E, ENTPD6, EPN1, EPPK1, ERCC2, ERRFI1, ESRP2, EXOSC9, EZH2, FA2H, FANCA, FAP, FBXO7, FDFT1, FGF10, FGF2, FGF8, FIS1, FKBP1B, FLAD1, FN1, FOLR1, FOXP3, FUS, FZD6, GAB2, GABRG3, GBA1, GCNT2, GMFG, GPC2, GPER1, GRTP1, H4C8, HCRTR2, HDAC1, HEY1, HGF, HMGB2, HMMR, HNF1A, HNF4A, HNMT, HOXB3, HOXB8, HOXD9, HP, HPGD, HPN, HTR2A, HTRA2, HYAL1, HYAL3, ICAM3, IFIT1, IGFBP3, IGFBP5, IL12RB1, IL1A, ING2, INPPL1, INSIG1, INSR, IRS2, ITGA4, ITGB1, ITGB3, ITIH6, JAG2, JUND, KCNH2, KCNJ10, KIF26B, KISS1, KIT, KLHL15, KMT2E, KRTAP2-4, LCMT1, LCN2, LIF, LIG4, LMTK2, LOXL3, LRP1, LRP5, LRRC61, LSM2, LTBP4, MAF, MAGEA3, MAPRE3, MCU, MEMO1, MEN1, MET, MFSD8, MID1, MLXIP, MMP12, MOGAT3, MRM1, MSN, MTAP, MTMR2, MVK, MYOC, MYOCD, MYOM2, NEK11, NETO1, NEUROD1, NEUROG3, NFASC, NFATC4, NFKBIL1, NHERF1, NLRP2B, NME2, NR1D2, NR1H2, NR4A3, NRP1, NRXN1, NSL1, NTF3, NTRK2, NXT1, OPRM1, OR10A4, OR11H4, OR1L4, OR4F29, OR5B3, P2RX1, P2RY12, PAK2, PANK1, PAX4, PAX6, PCOLCE, PDE1A, PDGFA, PDGFRB, PGM5, PIAS4, PIH1D1, PIK3CB, PIK3R1, PINK1, PIP5K1C, PLA2G5, PLAAT4, PLEKHA1, PLGRKT, PLSCR3, POLR2G, POM121, POU4F2, PPFIA2, PPP1R2C, PPP2R1A, PRKACG, PRKAG3, PRKCE, PRKCG, PRKCQ, PRMT7, PSEN1, PSMA7, PSMB6, PSMB9, PSMC3, PSMD12, PTEN, PTGER4, PTPN12, PTPN2, PTPN23, PTPN6, PTPRA, PTPRM, PUM1, PXDN, PYCARD, PYCR1, RAB26, RANBP2, RAP1A, RARG, RASA3, RBM42, RFX3, RGS2, RHOBTB3, RIT2, RNF181, ROCK2, RPL18A, RPS18, RRAS2, RTKN, SALL4, SCN8A, SEC13, SELENOK, SEMA4C, SERINC5, SHANK2, SHH, SIK2, SLC11A1, SLC12A2, SLC34A1, SLC35A2, SLC7A11, SLC8B1, SLF1, SMAD1, SNAI2, SNED1, SOCS1, SOS1, SPEF1, SPEN, SPINK1, SPIRE2, SPP1, SPTBN1, SRC, SRF, SRPK2, SRR, SSRP1, ST6GALNAC1, STAT5B, STK11, STK39, STK4, SULT4A1, SYP, TAOK3, TBC1D25, TCP1, TFEB, TFRC, TGFB2, THY1, TIAM1, TIPE3, TMEM106B, TMEM135, TPM4, TPRN, TRAK2, TRAT1, TRIB2, TRPM7, TYRO3, UNC5CL, USP2, USP8, VIPAS39, VTCN1, WARS1, WEE2, WNT11, WNT4, WNT5A, WWC1, XRCC6, ZC3H12A, ZFAND2A, ZFPM2, ZFYVE28, ZMYND8, ZNF335
Column: bt-30-1-98-supple2.xlsx-GO_BP-Unnamed_389

Genes (349): A4GALT, ABITRAM, ABLIM3, ACTG2, ADTRP, ALDH3B2, ANK3, AP3B1, APOC3, APOD, ARF1, ARHGAP28, ARHGAP30, ARL2, ARMC8, ARVCF, ASCC1, ASIC1, ATAD5, ATF3, ATF6, ATP13A2, ATP5IF1, ATP6V1C1, BAMBI, BAX, BCAR1, BCL3, BCL6, BIRC6, BMP5, BRAF, BRCA2, BTBD10, BTD, C4A, CACNA1B, CACNA1E, CALHM1, CAMSAP2, CASR, CBX6, CCDC22, CCL3L1, CCNB2, CCND1, CD200, CD4, CD47, CDC42, CFAP44, CHCHD10, CHMP3, CHSY1, CISD2, CLTRN, CPAMD8, CRIM1, CUL4A, CYP4F12, DCAF11, DCSTAMP, DDX25, DDX39B, DDX4, DDX56, DGAT1, DGKE, DHX34, DKK1, DLL4, DMRTA2, DMRTC2, DNAJA1, DPF1, ENTPD3, EOMES, EREG, EVL, FANCA, FANCC, FBLN1, FBXW11, FER, FGF10, FGF3, FLG, FOXJ1, FYCO1, GABPA, GBP1, GDF2, GMFB, GNAI2, GPRC5C, GPS1, GRAMD1B, GRHL3, GSDMD, GSK3B, GTSE1, H1-0, H4C2, HCN1, HCRT, HDAC2, HMGB3, HNRNPA1, HOXC11, HOXD1, HOXD10, HPGD, HRAS, HRG, HSD3B1, HTR2B, HTT, ID1, IFIT3, IFNA2, IFNL1, IGFBP4, IL13RA2, IL1B, IL4I1, IMMP2L, INCA1, INHBA, INPP5K, INSIG1, INSR, IREB2, IRS2, ISL1, ITCH, ITGA11, ITGA5, ITGB3, ITGB3BP, ITIH3, ITPKB, JAK2, KCNA5, KCNJ1, KCNJ2, KCNK3, KDM3A, KIF13A, KITLG, KNG1, KRAS, LDOC1, LETM1, LGR5, LIG4, LILRA5, LIME1, LIMK1, LMTK2, LRP2, LRP5, LRRC32, LRSAM1, LYN, MAP1S, MAP2, MAP4K4, MAPK1, MAPK15, MAPK3, MAPKAP1, MBP, MBTPS2, MCTP1, MED1, MICB, MIPEP, MRPL44, MRPS21, MUC1, MYB, MYD88, MYLK3, MYO19, NAPEPLD, NEGR1, NELL1, NEURL1, NEUROG1, NFE2L2, NHERF1, NLGN1, NLRP1, NMB, NOL10, NOS1, NOTCH4, NPEPPS, NR4A1, NRDE2, NRXN2, NTRK3, OCRL, ONECUT1, OR51F1, OR5AU1, OR9K2, ORM1, OTP, PA2G4, PAK3, PANK2, PANX1, PAX2, PAX5, PCM1, PDGFB, PDX1, PIK3CD, PIK3R1, PKD1, PLAU, PLCB1, PMM1, POC1A, PPM1E, PPP1R13B, PRDM16, PRKCD, PRKCE, PRKCZ, PRKD1, PRKD2, PROX2, PRSS56, PSMB1, PSMB7, PSMD13, PSMG2, PTAFR, PTBP2, PTPN6, PTPRD, PTPRO, QDPR, RAB29, RAB39A, RAB43, RAC1, RAP1A, RAP1B, RAP2C, RAPGEF1, RASGRF1, RBP4, RETN, RFX4, RGS4, RHOD, ROR2, RORA, RPL19, RPS19, RPS27L, SCN9A, SEC61G, SEMA5B, SEMG1, SERPINB3, SETDB2, SFRP1, SH3BP1, SH3PXD2B, SHANK1, SHOC2, SHPK, SIN3A, SIX1, SKIC8, SLC12A3, SLC16A1, SLC17A6, SLC17A7, SLC22A3, SLC25A16, SLC35B2, SLC9A1, SLX4, SMAD1, SMAD4, SMC1A, SMO, SNCA, SOCS7, SOX8, SP1, SPART, SRC, SRD5A1, SRF, SRI, STARD8, STATH, STK11, STRN3, SUPT7L, SURF6, SVIP, SYNGAP1, SYT1, SYT7, TAF9B, TBC1D10A, TBC1D7, TBK1, TCF3, TENM4, TGFBR1, THRA, TIAM1, TLR4, TMBIM6, TMEM38B, TMOD4, TNFSF11, TOGARAM1, TRDMT1, TREM2, TRIB3, TRPV1, TSC1, TYROBP, UBR5, UNC93B1, UQCC2, VAMP7, VAPB, VEGFC, VPS28, WNT5A, WT1, XBP1, ZBTB38, ZBTB7B, ZC3H12A, ZMIZ1, ZNF703, ZNF750, ZRANB1
Column: bt-30-1-98-supple2.xlsx-GO_BP-Unnamed_390

Genes (342): ABCC3, ACSL3, ACSM3, ADAMTS1, ADGRL3, ADIPOQ, ADIPOR1, AFDN, AGFG1, AKT1, ANK1, ANXA4, APP, AR, ARF4, ARHGEF5, ARL8B, ARRB2, ATG14, ATM, ATP1B3, ATP2A1, ATP4B, ATP6V1G1, AVPR1A, AXL, BBS2, BCL11B, BID, BMAL1, BMP2, BMPR2, BNIP3, BRIP1, C1QBP, C4B, CACNA1C, CACNG8, CADM1, CALM2, CASP3, CASP8, CBX5, CCL4, CCND1, CD36, CD47, CDK5R1, CDK5RAP3, CEP76, CHRNA6, CHST15, CILK1, CLEC2D, CLSTN2, COASY, COTL1, CTC1, CTDP1, CUL5, CYP4F11, DCPS, DGAT2L6, DNASE2B, DPM3, DYRK1A, EDA2R, EIF2AK2, EIF2AK3, EIF4A3, ELMOD2, ENTPD5, EPHA10, EPM2A, ETNK2, EXOSC3, EZR, FAM89B, FANCD2, FASLG, FDPS, FGA, FGF13, FGF4, FGFR1, FIGNL1, FJX1, FKBP4, FMO1, FMR1, FOLR2, FOXA1, FOXJ3, FOXN1, FUNDC2, FZD2, FZD3, GABRA1, GABRR1, GNAI1, GNG3, GPR173, GPS2, GRB2, GREM1, GRIA1, GSTP1, H1-2, H4C5, H4C9, HABP4, HES1, HEXB, HEY2, HGF, HIF1A, HMGA1, HNRNPA1, HNRNPD, HPGD, HPN, HRAS, HRH1, HS3ST5, HSD3B2, HSPA1A, HTR2C, HTT, ICE1, ID2, IFNA1, IFNB1, IFNK, IFT52, IGFBP5, IL17RA, IL17RC, IL18, IL1A, IL33, INKA1, INS, INSRR, IRF8, IRGM, IRS1, ITGA2, ITGAV, ITIH4, ITPKB, JAK2, JAK3, KCNH6, KCNJ2, KDM6B, KSR1, LGALS3, LIMA1, LIMK1, LIMS1, LMTK2, LPIN1, LRP1, LRRC4B, LYN, MAD1L1, MAPK1, MAPK3, MAPT, MAVS, MC1R, MCUB, MDFIC, MEF2C, MFHAS1, MGRN1, MIF, MLST8, MMP1, MMP12, MPP1, MX1, MYH9, NCOA3, NDUFA13, NF1, NFKBIA, NGEF, NHERF4, NLGN1, NME9, NOG, NOS2, NOX5, NPM1, NPSR1, NR0B2, NR4A3, NTSR1, NUP153, ODF2, OPHN1, OR4M2, ORM2, PAG1, PAWR, PAX5, PAX6, PCDHGA12, PDCD1LG2, PDGFRA, PDX1, PIK3C2A, PIK3R1, PKP1, PLA2G3, PLAU, PLAUR, PLEKHA1, PLPP3, PLSCR4, PLXND1, PMM2, PNPT1, POU4F1, PPM1F, PRDM15, PRELID1, PRKCG, PRKCQ, PRKCZ, PRKD2, PSMB10, PSMB2, PSMB8, PSMC4, PSME1, PTEN, PTK2, PTK6, PTPN18, PTPN22, PTPN6, PTPRB, PTPRC, PTPRM, RAB15, RAC2, RAP1GAP, RBP4, RET, RHBDD3, RNF111, RNF19A, ROCK1, ROR2, RPL21, RPRD1B, RPS20, RRN3, RUNX1, RYBP, SASH3, SAV1, SCGB1A1, SCN10A, SELENOS, SEMG2, SERAC1, SETDB2, SH3KBP1, SHANK3, SHMT2, SLC12A4, SLC25A6, SLC30A1, SMAD3, SMAD4, SMPD1, SON, SOS1, SPARC, SPATA6, SPG11, SPIRE2, SRD5A2, SREBF1, SSH3, ST14, STK32C, STRN, STXBP1, SUFU, SUMF2, SUV39H1, SYCP1, SYK, SYNGR2, SYT1, SYT4, TAB3, TAC1, TBC1D25, TBC1D5, TBXAS1, TCF7, TERF1, TGFBR2, TGIF2, THOC6, TIPE3, TLE3, TLR10, TMEM106B, TMOD3, TNF, TRIM32, TRMT2B, TRPC3, TRPM4, TTBK1, TYMS, UCHL5, UIMC1, UNC13A, USP12, USP49, VANGL2, VAPA, VASH1, VPS33A, VWC2, WAC, WDPCP, WDR70, WT1, WWTR1, XK, XRN1, YY1, ZNF385A, ZP3
Column: bt-30-1-98-supple2.xlsx-GO_BP-Unnamed_391

Genes (336): ACACA, ACACB, ACVRL1, ADGRL3, AGFG1, AGO3, AGTPBP1, ALDH9A1, ANKH, ANO2, ANTXR1, ANXA1, AP3D1, APAF1, APH1A, APOBEC3B, APOL2, APP, ARHGEF10, ARHGEF15, ARHGEF7, ARL6, ASGR1, ASIC2, ATG14, ATL1, ATOH8, ATP13A2, ATP2A2, ATP5PF, ATP6V1C2, ATP6V1E1, ATP7A, AVP, BAG4, BAK1, BBS4, BBS7, BCL2, BFAR, BIN2, BLM, BMP6, BMPR2, BOK, BRSK1, C15orf62, C1QTNF12, CA1, CACNA1D, CACNA1F, CACNG7, CALCR, CALM2, CASC3, CASP8, CBX7, CCDC39, CCL19, CCL5, CCND1, CD2, CD200, CD274, CD276, CD46, CDH19, CHAC2, CHMP4C, CHST7, CRIPT, CTIF, CUL3, CXCL12, CXCL9, DDR1, DEFB103B, DHX29, DNAAF11, DNAJB12, DNAJC3, DNAJC5, DST, DYNLRB1, EBF3, EGLN1, EIF2AK4, EIF6, EPB41L3, ERCC3, ESRP1, EXOC4, FAP, FBXO7, FDX1, FGB, FGF5, FGFR3, FOXC1, FOXP3, FZD5, GABRA2, GAL, GALNT3, GAS6, GDI1, GFRAL, GIT2, GLRX2, GNG2, GOLGA2, GPC3, GPR55, GPX1, GRB7, GRIA2, GSK3A, GTF2H5, H1-3, H3C1, H4C13, HAVCR2, HEYL, HFE, HIPK2, HNRNPF, HPS1, HPS4, HRG, HRH2, HSD11B1, HSPA1B, HSPB1, IAPP, IFNA2, IFNG, IGF1, IGF2R, IL1B, IL6, INPP5D, INPP5F, INSR, ISL1, ITGA6, ITGB3, JADE1, JAK2, JAK3, JARID2, JMJD4, JUP, KANK1, KCNJ11, KCNJ3, KDM1A, KDM3A, KDM5C, KDR, KIF5B, KLK5, LHX3, LMCD1, LMX1A, LRRC8B, MAP3K9, MAPK1, MAPK8IP1, MCCC2, MCM2, MMP23B, MPV17, MSC, MUL1, MX2, MYOM2, NBN, NDFIP1, NEIL1, NF2, NFE2L1, NGFR, NKX3-1, NLGN2, NOS1, NOS3, NPAP1, NPB, NR2E1, NR4A1, NRG1, NSFL1C, NSMCE2, NUMA1, OMP, OPHN1, OR13A1, OR4F6, OR4M1, OSM, P3H1, P4HA3, PAFAH1B1, PAFAH1B2, PARP9, PAX5, PAX6, PDCD2, PDE2A, PDGFRB, PDHX, PDX1, PDZD7, PID1, PIK3C3, PIK3R2, PIWIL2, PKN1, PKP2, PLA2R1, PLD1, PLG, POLK, POR, POU4F2, PPFIA3, PPP1R3G, PPP3CA, PSMB3, PSMB9, PSMC1, PSMC5, PSME2, PSRC1, PTCH1, PTGIS, PTK2B, PTP4A2, PTPRC, PTPRJ, PTPRO, PYY, RAB23, RAB3GAP1, RABEP2, RAP2A, RARRES2, RET, RGN, ROBO1, RP1, RPF1, RPL11, RPL22, RPL36, RPS21, RRN3, RTEL1, RTTN, SAMHD1, SASH1, SBDS, SBNO2, SCAF1, SCIMP, SCNN1A, SEMG1, SERINC2, SFN, SGMS1, SHC2, SIRT4, SIX1, SLC26A6, SLITRK6, SMAD4, SMAD5, SMC5, SNAI1, SNAI2, SNRNP25, SOCS5, SOX8, SPAST, SPN, SRC, SREBF2, SRI, STAT1, STING1, STXBP3, SUSD5, SYF2, SYNGR1, SYT4, SYT5, TAC1, TAF9, TAL1, TARDBP, TBXT, TCEA1, TCL1A, TERF2, TH, THBS1, TLR4, TM9SF4, TMEM100, TMOD2, TNFAIP3, TNFRSF11A, TNFRSF13B, TNFSF10, TP63, TRADD, TRAK2, TRIAP1, TRPM7, TSC1, TTN, UBR2, UBXN6, UCN, UNG, USP25, USP31, VPS4B, VSNL1, WDR35, WFDC1, WNT4, WRAP73, XBP1, ZEB1, ZNF683
Column: bt-30-1-98-supple2.xlsx-GO_BP-Unnamed_392

Genes (332): AACS, ABCB1, ABT1, ACADVL, ACAT1, ACIN1, ACSM2B, ACTA2, ACTG1, ACTN2, ADIPOQ, ADM2, AGO4, AKR1D1, ALDOB, ALOX5, AMBP, ANK3, ANKRD6, ANKS1A, ANXA5, APH1A, APOE, APRT, AR, ARHGAP11A, ARHGEF16, ARID5B, ASGR2, ASPM, ATP2A1, ATP5PO, ATP6V0A1, ATRX, AVPI1, AVPR1B, BAIAP2L1, BAX, BCL2, BIRC2, BIRC6, BLM, BMP7, BRAF, BTC, BTK, C5, CA2, CACNA1E, CACNG6, CACTIN, CALM3, CAMK1, CAMK2D, CASP9, CCL21, CCL7, CD28, CD40LG, CD74, CDHR2, CHMP6, CHRNA10, CNTN2, CNTNAP2, CNTNAP4, COPZ1, CSAD, CTC1, CUEDC2, CXCL8, CYFIP1, DBNDD2, DNER, DOC2B, DPY19L2, DUSP21, DYNC1LI1, EAF2, ELP3, ENTPD4, EPHA6, ERCC6, FARSA, FBXL12, FDXR, FECH, FEZF2, FGF1, FGF6, FGFR2, FN1, FOLR2, FOXA1, FOXC2, FOXG1, FOXP3, FSCN2, GABRA3, GABRR2, GALNS, GCSAM, GDNF, GET3, GFRAL, GHRL, GOPC, GPAM, GPM6B, GPR68, GPX1, GRB10, GRHL2, GRIA3, GSK3B, H1-4, H3C4, H4C14, HAS2, HES1, HEY2, HGF, HGS, HHEX, HMGB1, HNRNPH1, HNRNPU, HPCA, HPS4, HSBP1, HSD11B2, HSF4, HSPA5, HSPG2, ICAM1, ID3, IFNA4, IFNL1, IGF1, IL1RAP, INPP5E, IREB2, IRF1, IRS1, ITCH, ITGA10, ITGA2, ITGB8, JAK2, JARID2, JUN, KANK2, KCNJ4, KCNMB1, KDM5D, KIT, KLK7, KLRK1, LARGE1, LATS2, LEF1, LGR5, LHX5, LIME1, LRP2, MACROH2A1, MAF, MAGED1, MAK, MAP3K10, MAP3K7, MAPK1, MAPK3, MCTP1, MDM2, MEFV, MICAL2, MINK1, MPL, MSH6, MST1, MTRF1L, MYC, MYOZ1, NCAPG, NCDN, NCK1, NCMAP, NFIB, NFKB1, NGF, NHLRC2, NKX2-2, NKX6-1, NOP53, NOTCH1, NPY2R, NTN1, OPHN1, OR4F15, OR5H6, OSBP2, P2RX1, P2RX7, PAX9, PCNA, PDPK1, PIK3CA, PIN1, PINK1, PLA2G1B, PLCE1, PLXNB2, POR, POU1F1, PPP1R9B, PPP3CB, PPP6R1, PRKCQ, PRNP, PSMB10, PSMB4, PSMC2, PSMD6, PTCH2, PTEN, PTH, PTK7, PTPN13, PTPRJ, PTPRS, RAB3GAP1, RAP2B, RELA, RHNO1, RHOT1, RILPL1, RIN3, RIPK1, RNF138, RNF150, ROBO2, RPGR, RPGRIP1L, RPL23A, RPL26, RPS23, SAMD5, SCNN1B, SEC16B, SEMA3B, SEMA4C, SEMG2, SENP1, SERPINF2, SIN3A, SIRT2, SIRT3, SIRT4, SIX3, SKP2, SLA2, SLC17A8, SLC25A32, SLC30A2, SLC39A14, SLC9A4, SLN, SLURP1, SNCA, SNCB, SNX9, SOD1, SOSTDC1, SPAG1, SPP1, SQSTM1, SRC, SRCIN1, SRD5A1, SRI, SSH1, STAC, STAP1, STK26, STK3, STOX1, STYXL1, SUMO1, SYT7, TARBP2, TARS2, TBC1D22A, TBX22, TDG, TEAD2, TEK, TERT, TF, TGIF2, TICAM2, TIGD5, TIMP1, TIPARP, TMEM107, TMEM259, TMEM38B, TNFRSF1A, TNR, TP53INP1, TP73, TRAT1, TREML1, TRPM1, TRPV4, TYSND1, UBASH3A, UBR2, UCHL5, UPF1, USB1, USP5, VAV1, VIM, WAC, WDR91, WIPF3, WNT10A, WNT5A, XDH, XRCC6, ZBP1
Column: bt-30-1-98-supple2.xlsx-GO_BP-Unnamed_393

Genes (342): A4GALT, ABCB4, ABHD4, ACSBG1, ACSBG2, ACTN4, ADGRV1, AIM2, AJUBA, AKR1C3, ALDH3A2, ALKAL1, ANG, ANXA6, ANXA8L1, APBB1, APC, APOE, AQP9, AR, AREG, ARG1, ARHGEF11, ARK2C, ARNT2, ARRB1, ASH1L, ATM, ATP10A, ATP2A2, ATP2A3, ATP5IF1, BAG5, BCAS3, BCL2, BCL2L1, BECN2, BIRC2, BIRC5, BMP4, BMP8B, BNIP3, BTK, C1QBP, C3, CA3, CALM1, CALM3, CARD8, CASP10, CASP8, CAV1, CCL19, CCL8, CCN1, CCNA2, CCNY, CD300E, CD44, CDON, CENPQ, CEP295, CEP85, CLASP1, CLEC4A, CLIC4, CLN6, CLSTN1, CNOT7, COMMD3, COPG1, COPS2, COPS4, CRIM1, CTNNBIP1, CXCR2, DBF4B, DHX40, DOC2A, DRAXIN, DROSHA, DSCAML1, DSTYK, DUSP16, EGFR, EIF4H, EPX, ERG, EXOSC3, EXOSC4, FGF2, FGF7, FGG, FOXA2, FRYL, FURIN, FZR1, GABPA, GABRA4, GAK, GATA1, GCFC2, GFAP, GPATCH3, GPC4, GPD1L, GPR3, GRB2, GRIA4, GRXCR1, GSTK1, H1-5, H3C3, H4C9, HAP1, HCK, HDAC8, HECW2, HIF1A, HM13, HMGB2, HOMER1, HP, HSBP1, HSD17B1, HSF1, HTRA1, HYAL3, ID4, IFIT5, IFNA5, IFNE, IFT74, IL1B, IL2, IL36RN, IMPACT, INPP5F, IQGAP1, IRF4, ITGA3, ITGA4, ITGA8, IVD, JUN, JUNB, KAT14, KCNIP3, KCNJ5, KCNN4, KDM2B, KIF13B, KIF20B, KMO, KRAS, LARP1, LBH, LGMN, LGR6, LILRA5, LMX1A, LPIN2, LRRC32, LTF, MAFF, MAFG, MAP1S, MAP3K11, MAP3K20, MAPK11, MAPK3, MAPK8, MAPRE3, MAS1, MEN1, MIF, MMP9, MOG, MPZ, MT3, MTMR12, MYD88, NCF1, NCK2, NCR3, NDST1, NECTIN2, NEK9, NETO1, NFKBIA, NGF, NKX6-1, NKX6-2, NLGN1, NNAT, NNT, NOD2, NOG, NOL12, NOX4, NPPB, NQO2, NRG1, OPRK1, OR52E1, OR7G2, OTC, OTUD1, P2RX7, P2RY6, PAFAH1B1, PCNT, PCSK4, PDCL3, PDE4A, PDZK1, PECAM1, PIK3R1, PKD1, PLCG1, PLEK, PLSCR1, PLXNA1, PPARA, PPM1F, PPP3CA, PPP6R3, PREX2, PRKCZ, PROK2, PRR5L, PSMB5, PSMC3, PSMC6, PTEN, PTGS2, PTN, PTPN11, PTPRC, PTPRN2, PTPRZ1, PUS1, PUS7, RAB5A, RAP1GDS1, RAPGEF1, RASA1, RASL10B, RBM25, RELA, REV1, RFT1, RHOA, RIMS1, RIPK2, RIPOR2, RMDN3, RNASE2, RNF167, RNF185, RNF2, RNF26, RNF43, ROCK1, RPL24, RPS24, RPS3, RREB1, RTEL1, RUFY3, SAMD5, SASH1, SCAP, SCARA3, SCNN1D, SCRIB, SDHAF3, SEMA3E, SEMA4A, SERPINE1, SFRP2, SH2B1, SHANK2, SIN3A, SIRT3, SKI, SLC30A1, SLC30A3, SLC7A11, SMG7, SNAI2, SNCA, SNX9, SOD1, SOD2, SPAST, SPATA22, SPINK4, SPTA1, SREBF1, SS18L2, SSH3, STAC3, STAT5B, STC1, STK11, STK4, SUZ12, SYK, TAB3, TBL1X, TBX21, TBX6, TCTA, TERF1, TERF2, TFR2, TFRC, TIPARP, TMEM179B, TNF, TPD52L1, TPM1, TRIB2, TRIM58, TRRAP, TYSND1, UCN, UQCR10, UTF1, UTP11, UTS2B, VCAM1, VPS37B, VWC2L, XBP1, XIAP, XRN1, ZBTB7B, ZDHHC1, ZDHHC22, ZHX3
Column: bt-30-1-98-supple2.xlsx-GO_BP-Unnamed_394

Genes (341): ACADS, ACE2, ACSL6, ADAM22, AKT2, ALDH3A2, ALKAL1, ALX4, AMIGO3, AMN, ANGPT1, ANK2, ANKRD6, ANXA1, ANXA3, AP3B2, APBB2, APOL2, APRT, AQP1, ARF4, ARHGAP39, ASAP1, ASH1L, ATF6, ATL2, ATP2A2, ATP5F1B, ATP8B2, AVPR1A, AZU1, BAP1, BCL2, BDNF, BIRC3, BMPR1A, BRAF, BRCA1, BRSK2, BYSL, CA4, CACNA1A, CACNA1F, CALM2, CAPN1, CARD11, CASK, CASP1, CBFB, CCDC22, CCL11, CCL21, CD101, CD244, CD44, CD46, CD47, CDA, CEP290, CFI, CHMP2B, CHMP7, CLCF1, COA8, COL27A1, D2HGDH, DDIAS, DDX39B, DEF8, DEFB105A, DHFR, DHRS7B, DHX58, DPEP3, DRAXIN, DUSP16, EPN2, ESPL1, FBXO7, FCHSD2, FEZF1, FFAR4, FGF1, FGF4, FGF8, FHIT, FIGNL1, FLNA, FOXA3, FOXE3, FOXP3, FUZ, FZD9, G6PC2, GABPB1, GAPDH, GATA2, GEMIN7, GH1, GPR84, GRAMD1A, GRID1, GRID2, GTPBP3, GULP1, H1-0, H3C6, H4C1, HACE1, HEG1, HES7, HIF1A, HLA-F, HMGCR, HNF1B, HPGD, HSD11B2, HSD17B3, HSF2, HSP90AA1, HSPB1, HTR2A, HTR2B, IFNA6, IGSF8, IKBKB, IL4R, IL6, ILKAP, ING4, INPP5K, IRF3, IRF7, ISL1, ITGA4, ITGB1, JAGN1, JUND, JUP, KANK2, KARS1, KCNIP2, KCNJ6, KCNQ1, KLRK1, KRAS, LMO4, LPIN1, LRAT, LRP1, LY86, LYN, MAD2L1, MAP3K15, MAPK10, MAPK7, MAPK9, MAPRE1, MCUB, MEF2C, METTL15, MGAT5, MLLT1, MMP8, MORC3, MOXD1, MPO, MRNIP, MRPL50, MSC, MSH2, MSL2, MTDH, MTOR, MVK, MYLIP, MZB1, NANS, NCAM1, NCS1, NCSTN, NECTIN1, NEDD4, NFKBIL1, NGEF, NGFR, NIN, NLRC5, NLRP12, NMB, NME1, NODAL, NOX4, NR2E1, NR2F1, NRARP, NRROS, NSD2, NUP43, OAS2, OPRD1, OPRM1, OR13G1, OR52B2, OR5H2, OR7G3, OXA1L, P2RX2, PAFAH1B2, PAK1, PAN2, PATL1, PCDH11X, PCDHB5, PDE4B, PEF1, PF4, PICK1, PIEZO1, PIK3R2, PKD2, PLA2G3, PLCG2, PLEKHG2, POR, POU3F2, PPARD, PPP3CA, PRDX2, PRKDC, PRKG1, PRSS54, PSMB6, PSMC1, PSMC4, PSMD1, PSRC1, PTH, PTH1R, PTPRJ, PTX3, PYROXD1, RAB11FIP2, RAB27A, RAB29, RAC1, RAPGEF1, RASA2, RASGRP3, RASSF10, RBM4B, RBX1, RELN, RGP1, RGS17, RGS2, RNASE3, RNF19A, RNLS, ROBO1, ROPN1, RPL13A, RPL14, RPL26, RPS25, RPS3, RPS6KB1, RSPO3, RXRA, SAMHD1, SCNN1G, SEC14L1, SEC31A, SERPINE2, SERPINF2, SHANK1, SHARPIN, SIAH3, SIRT1, SKIL, SLC11A2, SLC16A8, SLC30A4, SLC5A5, SLX4, SMARCA4, SMCP, SMPD3, SNCA, SNW1, SNX12, SNX8, SOAT1, SOCS2, SOD2, SORD, SPP1, SPTAN1, SSTR5, STIM1, STK10, STX3, STXBP3, SULF1, SZT2, TAC1, TBC1D10C, TBC1D17, TBXT, TCAF1, TENT4B, TESK1, TGFB1, TGM2, THUMPD2, TIGAR, TMEFF2, TNFAIP3, TNFRSF11A, TNP1, TRAF2, TRIAP1, TRPC5, TSLP, TUBD1, UBE2J1, UBE2R2, UBL5, UBN1, UBQLN1, UBR5, ULK4, UNCX, UTRN, VASH2, VAX2, VEGFA, ZBTB7B, ZFP36, ZNF609, ZNF691
Column: bt-30-1-98-supple2.xlsx-GO_BP-Unnamed_395

Genes (341): ABCC8, ACAT1, ADAM17, ADIPOQ, AIP, ALDH1A3, ALDOA, ALKAL1, ANAPC5, ANGPT4, ANGPTL3, ANGPTL4, ANK3, ANKFY1, ANKRD49, ANXA7, AOC1, APC, APOH, AQP1, AR, AREG, ASAP1, ASPG, ATP10D, ATP2B1, ATP4B, ATXN10, AVP, AVPR2, BIRC3, BLOC1S4, BMP2, BMPR1B, BNIP3, BNIP3L, BRCA2, BSG, BTG2, C1QBP, CA5A, CACNA1C, CACNA1S, CACNG8, CALCOCO1, CALM3, CAMK2A, CASP3, CASR, CAV2, CBLN1, CCL13, CD36, CDKL3, CEP63, CHMP2B, CLCF1, CNOT7, CNOT8, CRLS1, CXCR5, DEFB106A, DERA, DGAT1, DLGAP5, DNER, DYNAP, EPS8L1, EPX, ERN1, F11R, FGF2, FGF7, FGF9, FHL2, FLT3, FNTA, FOS, FOXF1, FRMPD1, FRZB, GABRA5, GATA3, GCM1, GEMIN6, GGH, GHR, GREM1, GRID2, GRN, GTF3C5, GTSE1, H1-2, H1-6, H3C11, HABP4, HERPUD2, HEXB, HINFP, HLA-G, HMGCS1, HMHB1, HNF4A, HPN, HPRT1, HSD17B2, HSF1, HSP90AB1, HSPA5, HSPG2, HYAL1, IAPP, IFI16, IFNA1, IFNA7, IHH, IL10, IL18RAP, IL1B, IL33R, IL5, ING3, INPP5F, INPP5K, IRAK4, ITGA2, ITGA5, ITK, JARID2, KANSL1, KARS1, KAT6B, KCNB1, KCNIP1, KCNJ8, KCNK16, KCNK2, KDM2B, KDR, KIDINS220, KIF5B, KLHL22, KLHL42, KLK5, KRT38, KRT6A, LAMP2, LARP1, LCP2, LEF1, LRP10, LRP2, LRRC52, LTN1, MAD1L1, MAP2K1, MAP2K7, MAP3K15, MAPK1, MAPK8IP2, MAPK8IP3, MAPRE1, MAPRE3, MCCC2, MEA1, MED1, MEN1, MLLT1, MLXIPL, MMP12, MMRN2, MNAT1, MRC1, MSN, MUL1, MYD88, MYOT, NCS1, NDN, NFATC2, NKX3-1, NME2, NONO, NOP53, NOS2, NOTCH1, NPHP4, NPNT, NPR1, NPRL3, NR4A3, NUP107, OPRM1, OR4K5, OR7A10, OXT, P2RX1, PAK3, PASK, PBK, PCM1, PDCD1, PDGFC, PEX14, PF4V1, PIK3CG, PIK3R1, PILRB, PIP4K2C, PKHD1, PKLR, PLA2R1, PLD2, PLOD1, PLXNA2, PLXNA3, POLR3GL, POU4F2, PPA1, PPM1F, PPP3CB, PRDM15, PRKAG2, PRKN, PRMT6, PRNP, PSAP, PSMB7, PSMC2, PSMC5, PSMD2, PTHLH, PTPRR, PYGB, RAB21, RAB3A, RAB3GAP2, RAB4B, RAC1, RAF1, RASGRF1, RBBP6, RBM15B, RBM8A, RCHY1, RDX, RECK, REM1, RGS4, RHBDD3, RHOA, RHOBTB1, RIC8A, RIMS1, RIPOR2, RNASE6, RNF125, RNF135, RPL27, RPLP1, RPS26, RPS7, RSPO2, RSPO3, RYR1, S100A9, SATB2, SCIN, SDCBP, SERINC1, SERPINE1, SETDB2, SETX, SFXN1, SGK3, SGPP1, SH3BP5L, SH3GL3, SIN3A, SKA1, SLC28A3, SLC6A4, SMAD3, SMARCB1, SMCHD1, SMCP, SNX17, SOD1, SPARC, SPRTN, SPTA1, SPTB, ST18, STAR, STEAP3, STIL, STOML2, STX4, SYT7, TAC1, TARDBP, TARM1, TBC1D4, TBXA2R, TCF7, TESPA1, TFE3, TGFB1, THY1, TLR2, TMEM102, TMSB4X, TMUB1, TP53, TP63, TRA2B, TRAF6, TREM2, TRIAP1, TRPC6, TSEN2, TSPO, TUBE1, TUG1, TWIST1, UBASH3B, UHRF1, ULBP3, VCL, VIL1, VWC2L, WASF1, WNT10A, XBP1, ZC3H8, ZC3HAV1, ZFC3H1, ZFP36L1, ZNF318, ZUP1, ZW10
Column: bt-30-1-98-supple2.xlsx-GO_BP-Unnamed_396

Genes (342): AARSD1, ABCD2, ABL1, ACADSB, ACKR4, ACOD1, ACOT11, ACTB, ADIPOR2, ADM2, ADNP, AIMP1, AMBP, ANAPC7, ANXA2, APEX1, APOB, AQP2, AREG, ARF1, ARF6, ARG1, ARHGAP25, ARID5B, ARRB1, ARRB2, ASS1, ATF6, ATP2B2, ATP5IF1, ATP6V0A2, ATP6V1D, ATRX, AUP1, BAD, BAX, BCO2, BCR, BDKRB2, BMP4, BMPR2, BOK, BPGM, BST1, BST2, C1RL, C2CD3, CA6, CACNA1D, CACNA2D1, CACNG7, CALML3, CARD11, CARTPT, CAV3, CCL14, CD200, CDC42, CDK1, CDK5RAP3, CFLAR, CHD7, CHMP1A, CILK1, CLEC1B, CLEC4E, CNOT12, COG7, COPS2, CPSF1, CPSF7, CSRNP2, CUX2, CXCL17, DBNL, DEFB107A, DERL3, DKK1, DNAH1, DNAJA1, DPM3, DTL, DYNLL1, EGFL7, EHD3, ELAVL2, ELOVL3, FBP1, FBXL20, FEZF2, FGD3, FGF10, FGF8, FIGNL1, FIS1, FNBP1L, FOXA1, FOXF1, FOXN1, FOXS1, GABRA6, GALNT11, GALR1, GDF6, GGA1, GHRH, GOLGA7, GPAM, GPC5, GRB2, GRN, GSK3A, GTPBP2, H1-3, H2AC8, H3C8, H4C4, HASPIN, HEPACAM, HERPUD1, HK1, HLX, HNF4G, HPGD, HRAS, HSD17B4, HSF2, HSPB1, HYAL1, ICAM1, IFI27, IFNA2, IFNA8, IFNK, IGL, IKZF3, IKZF4, IL10, IL18R1, IL1B, IL1RN, IL20, IL4, IL6, IMPACT, ISL1, ITCH, ITGA3, ITGA7, ITGA8, JAK2, JMJD6, KANK1, KCNH4, KCNJ8, KIR3DL2, KISS1, KIT, KLHL17, KLK5, KRT37, L1CAM, LCK, LEP, LIPG, LMO3, LMOD3, LRP1, LRP4, LRRC7, MAGI2, MAP2K1, MAPK3, MASTL, MCOLN3, MEA1, MECOM, MED1, MEN1, MET, METTL3, MIB1, MMP9, MOS, MRE11, MSTN, MSX1, MUL1, MYOCD, NANOGP8, NDEL1, NFKB1, NME1, NNT, NOD2, NODAL, NOS1AP, NOS2, NOTCH1, NOTCH2, NPY2R, NR4A1, NSMF, NUB1, NUP54, OFD1, OPRK1, OR2B3, OR2H2, OTX2, OXTR, P2RX7, PAM, PAQR5, PARM1, PARN, PCSK1N, PDP2, PFN1, PHPT1, PI16, PILRA, PILRB, PKD2, PKM, PLAGL1, PLCH1, PLOD2, PLSCR1, PLXNB1, POU4F2, PPIL2, PRAME, PRDX2, PRKACA, PSEN1, PSMB8, PSMC3, PSMC6, PSMD3, PSPN, PTAFR, PTF1A, PTPN22, PTPRN, PYGL, RAB11A, RAB24, RAB3GAP1, RAC1, RAD21L1, RAD51C, RAET1G, RAP1A, RASGRF2, RBM3, REM1, RET, RIF1, RLIM, RNASEL, RNF135, RPL30, RPS27, RPS3, RYR2, S100A10, SCRIB, SDF4, SECISBP2, SEMA4C, SERPINA1, SERPINC1, SERPINH1, SGK1, SHANK1, SHH, SHISA8, SIGLEC15, SIK2, SIRT2, SIRT3, SLC27A1, SLC44A4, SLC8A1, SMARCC1, SOCS5, SORD, SOX17, SOX8, SPDYA, SPEN, SPP1, SPRY4, SPTAN1, SPTBN1, SRGAP3, STAR, STAT5B, SUPT6H, SVBP, SYNJ2BP, TACR1, TBX2, TCF7L2, TFRC, TGFB3, THRAP3, TIA1, TIAM1, TIMM29, TLR1, TM7SF3, TMEM38B, TNF, TNFRSF12A, TNFSF11, TNS1, TP53BP1, TRAPPC8, TRPM2, TSC1, TSG101, TTBK1, TTLL6, UFL1, USP35, VEGFA, VEGFB, VPS4B, VSTM5, VTN, VWA2, WHRN, XYLB, YBX3, YES1, ZBTB7A, ZC3H12A, ZNF281, ZNF385A, ZRANB3
Column: bt-30-1-98-supple2.xlsx-GO_BP-Unnamed_397

Genes (329): ABHD12, ABRAXAS1, ACADL, ACAT1, ACOT1, ACTR3C, ADAM19, ADNP, ALDOA, ANXA6, APAF1, APOBEC3G, ARG2, ATF5, ATM, ATP2A3, ATP2B3, ATP6V1H, AURKA, AVPR1A, AVPR1B, BIRC2, BRINP2, C1QBP, C2, C5, CA7, CACNA1E, CACNB1, CACNG6, CAMK2D, CARD11, CASC3, CASP3, CCL15, CCN3, CD14, CD74, CDC6, CDH1, CDKAL1, CEP70, CFLAR, CLIP3, CLSTN1, CNOT10, CTDSP1, CUL1, CUL3, CYFIP1, CYP26B1, CYTL1, DEFB108B, DISP1, DKK1, DOCK8, DRAXIN, DYNC1LI1, EIF2AK4, EIF3CL, EIF6, ELAVL1, EMC10, ESRP2, EZH2, FASLG, FCER1G, FGF9, FGFR1, FLT3, FMR1, FOLR3, FOXA2, FOXF2, FOXJ1, FOXP2, FUNDC2, FZR1, GABRB1, GAS6, GCM1, GDF6, GDNF, GHRHR, GLT6D1, GOLPH3, GPER1, GRB7, GRIN1, GSK3B, H1-4, H2AC7, H3C12, H4C6, HDAC10, HECW1, HES5, HGF, HK2, HMGB1, HMX3, HRAS, HRG, HSF4, HSPA1L, HSPD1, IFI35, IFNA10, IFNA4, IGLL1, IGSF8, IKZF5, IL10, IL13, IL15, IL17RA, IL20RB, IL22, IL36G, INHBB, INO80, INTS5, IPO5, IRS2, ISG15, ITGA2, ITGAV, JADE1, JAK3, JMJD8, KAT2B, KCNE5, KCNH3, KCNJ11, KCNJ9, KCTD10, KDM1B, KDM4C, KIT, KLHL8, KRAS, KRT36, KRTAP1-3, L3MBTL1, LCN2, LEF1, LEP, LIMK1, LOXL3, LRP2, LTA, MAEL, MAGEC2, MAP2K1, MAP2K2, MAPKAPK5, METTL16, MFGE8, MGMT, MIA3, MLH1, MNAT1, MRE11, MRGPRX1, MSN, MTERF3, MTSS2, MYEF2, MYOD1, NAPA, NFKBIA, NIN, NLGN1, NLGN2, NLRX1, NODAL, NOP53, NOTCH1, NPY5R, NR2E1, NSUN2, NUDT12, ONECUT1, OPRM1, OR10K2, OR2J1, OR51G1, OSBPL3, OSTM1, P2RX1, P2RY1, P2RY12, PA2G4, PBRM1, PCBP4, PCDH15, PDCD2, PDCD5, PDE4D, PDGFD, PFKFB2, PFN2, PIGG, PITPNM2, PKP2, PLA2G1B, PLA2G2D, PLCB1, PLEKHA1, PLK1, PLS1, PLXNB3, PNP, PPARG, PPFIA4, PPP1R14C, PPP2R5B, PPP4R3B, PPP6C, PRAME, PRKCA, PRKCZ, PRKD2, PRKN, PSMB9, PSMC4, PSMD4, PTK7, PTPRN2, PYCARD, RAB3GAP1, RAC2, RAD51B, RB1, RBFOX2, RBM4, REEP3, RETN, RGCC, RGS10, RHOA, RHOT2, RMDN3, RMP64, RNASEL, RNF20, RPL27A, RPL38, RPS27A, RPS27L, RPS6KB1, RWDD3, RYR3, SACK1D, SALL1, SCN1B, SEMA3E, SEMA4C, SERPINE2, SERPINF2, SFRP1, SGSM2, SGSM3, SHOX2, SIRT1, SIRT2, SKAP1, SLAMF8, SLC25A33, SLC4A10, SLC8A3, SMAD3, SMAD7, SNAI2, SNX15, SORL1, SORT1, SOX17, SPDEF, SPESP1, SPG7, SPINK7, SPOPL, SPTB, SPTBN2, SRC, SRD5A1, STAM, STAT1, STC2, STOML1, STRADB, STXBP4, SUFU, SULT1E1, SYCE3, SYT4, TAS2R60, TBX5, TBXA2R, TEC, TERT, TGFB1, TGFBR1, TICAM2, TLR2, TLR7, TMEM102, TNFRSF12A, TP53INP1, TP63, TP73, TRAPPC1, TREM2, TRIM32, TSHR, TWIST1, TYRP1, USP47, VAMP2, VIL1, VIM, WDR1, WDR11, WNT9A, XCL2, ZAP70, ZC3H12A, ZNF451
Column: bt-30-1-98-supple2.xlsx-GO_BP-Unnamed_398

Paper: PMC8724844 (part 96 of 138)
